Paper: PMC10054648
Gene lists read by software from the paper's tables and supplementary files (Rummagene). Names were converted to human gene symbols, whatever the organism studied; row order is not kept.

Column: life-13-00782.nxml--Isolate
Caption: shown by B3, while the lowest was shown by two isolates F9 and F11 (**Table 6**)  Phosphate-solubilizing index and phosphate solubilization efficiency of phosphate-solubilizing microorganisms grown on Pikovskaya’s medium, based on colony diameter and the halozone diameter of coloniesB1B2B3B4B5B6B7B8B9B10B11B12B13F1F2F3F4F5F6F7F8F9F10F11
Genes (9): ATP5PF F10 F11 F2 F3 F5 F7 F8 F9

Column: life-13-00782.nxml--Microbial_Culture
Genes (14): ATP5PF CD80 ENPP3 F10 F11 F2 F3 F5 F7 F8 F9 NDUFA2 NDUFA5 PLEKHM1
